Paper: PMC13564884
Source: Rummagene, which extracts columns of genes from supplementary tables. Genes are given as human symbols even where the study used another organism, and not in the table's order.

Column: crc-25-0829_supplementary_table_s9_suppst9.docx-0-Supplementary_Table_S9_Gene_Signature_Lists_Ferroptosis_and_Fatty_Acid_Metabolism_1
Genes (34): SIRT1, PTGS2, PEBP1, CHAC1, ALOX5, PPARGC1A, AKR1C1, HSPA5, DHODH, AIFM2, ALOX15, ALOXE3, AKR1C2, ABCC1, RRM1, AKR1C3, ALOX12B, SQLE, BECN1, CA9, ATM, HSPB1, TP53, ACSL4, BRD4, DDIT3, ALOX15B, ATF4, DDIT4, SCD, SLC1A4, ALOX12, SIK1, RRM2
